Paper: PMC12368524
Source: Rummagene, which extracts columns of genes from supplementary tables. Genes are given as human symbols even where the study used another organism, and not in the table's order.

Column: Supplementary_materials.pdf-5-Unnamed_3
Genes (45): NDUFA12 CILK1 ANKHD1 SETX ATP6V0A1 AKR1A1 CLEC18C EIF2S2 STRAP DNAI3 A4GALT CDK5R1 DRD5 NDUFV1 HMGCR ZFHX3 MAX CAPN3 USE1 ATP5IF1 CCNK BLOC1S2 TUFM IP6K1 METTL14 ALG1 KCNS3 TMEM256 PIGO DIP2A ERMP1 ZNF71 ACTN4 SLC52A3 SSBP2 OTX1 MRPL3 PSMD2 ZNF3 ZNF707 SLC46A1 BBS9 PROC TRMT9B BLMH

Column: Supplementary_materials.pdf-6-MSH2
Genes (51): FHL3 RNASEH2B PRMT8 CTSK EEF1AKMT1 ZFP28 CISD2 WDR33 CHIC2 TCTN3 RBPMS CTSL ZNF747 AK1 BAD C1GALT1C1 LYNX1 PPP1CC GLYATL2 UBE2E3 ZNF501 DCAF10 H1-2 SUN1 RNPC3 NIPBL HIKESHI NLGN4Y COL9A1 BCCIP ZNF581 RBM19 RFFL ABHD13 SPRY2 PSMD10 SLC25A40 GLO1 GLIPR1L2 SINHCAF MRPL38 GALNT12 SLC31A1 BMI1 CHST11 ATP6V0B CLEC4E DHX16 SPINK1 PPIA HPS3

Column: Supplementary_materials.pdf-7-MRRF
Genes (53): ZXDC NDUFA9 ZDHHC16 MARCHF5 RAD1 DCPH1 P4HA2 HYLS1 VPS37B FASN ZNF18 SLC33A1 PTCD3 SEPHS1 ANLN CYP1B1 PDIA6 ZNF136 KLF12 ALDH1L1 LPCAT1 SAV1 FCHSD2 USH1C FAR1 CRISPLD1 KCMF1 NELFA PDE9A ZNF324 SERPINI2 DRC5 TEX2 ACSS2 ZNF100 BAIAP2 NR2E1 FRS2 GORASP2 FRYL TSPEAR HTR1D CYP3A5 ZNF548 RASD1 ZNF34 ZNF670 USP30 ABAT SERPINB4 INTS14 PA2G4 PLEKHO2

Column: Supplementary_materials.pdf-8-LNX1
Genes (51): ZNF26 GFM2 MCOLN3 DPP10 KIF16B ZNF785 ZNF329 QSOX1 NUCB1 TAF5L ZNF8 ABT1 RPP21 CA6 NMUR1 RECK CYP4V2 FIGNL1 ZSCAN21 RAB34 ZNF529 CA4 BCHE ROBO3 TMPRSS12 ZBTB24 ATRNL1 ZNF169 CEP120 INO80C PLOD3 DRC3 WWC3 RUBCNL ANGPTL1 NDUFAF2 MAP2 ZNF184 ASIC4 MTMR14 CYP27A1 ZNF610 ZNF606 SLAIN1 ZNF19 ZNF416 CA8 NSUN7 ATAT1 NOTUM SEC16B

Column: Supplementary_materials.pdf-9-ZNF224
Genes (50): ERCC1 ADA2 TSEN54 HPGD ABCA3 HAT1 SCPEP1 ASPM HPS5 PRDX6 ZNF200 REPIN1 HBQ1 NINJ1 ZNF83 ZNF75A CCNQ PDCD2L SMYD4 ZNF695 ZNF554 PPP2R3C MTRFR PC DNAJC2 ZNF57 FBXL19 PKLR ATP1A4 ZNF468 TEKT3 ZNF718 HNRNPC LY6D ZNF345 PHYHD1 GLYATL1 HEATR1 SCP2 ASB7 ZNF69 SMDT1 ZBTB38 H4C3 CCDC50 RAD51D KIAA0930 ZNF436 PGRMC2 TRAIP

Column: Supplementary_materials.pdf-10-GOLT1B
Genes (51): SPINK13 CHIT1 ZBTB14 ZNF562 SP6 GRAMD1B OTOGL CYP3A43 ATP6V1F SLC17A4 ZNF33A SREK1IP1 KIRREL1 PHETA2 PAX4 FBXL17 ZNF146 TAL2 ARHGEF3 IFT80 COLEC10 ZNF829 CHIA R3HDML PI15 ELOVL7 ZSCAN29 MYLK3 TUBAL3 TTLL3 SFTPA2 AQP12B ODAD1 TMEM8B CFAP91 CHRFAM7A POLR1F ATAD3A DAXX ZNF624 RXFP1 BLOC1S5 CYP24A1 ANKDD1A NFU1 HMX2 SLC25A35 DPM3 TLR1 GABRB2 GTF2A1

Column: Supplementary_materials.pdf-11-RNF5
Genes (53): SPINT2 MEP1A CEP112 TOPBP1 CFAP91 RAB34 GRIP1 ERBIN ZSCAN31 ITGAE USE1 NCLN FRMPD2 DIDO1 ALPP RNF5 ZNF786 LNPEP IDE LGR5 TFPI ASCL4 GLIPR1L1 ALKBH8 ADCY3 PIK3R4 POLA2 CADPS CRISP2 F8 CPT1B ABCD3 KLK6 PRDM7 TLR3 C22orf23 CHD1 NBN ZFP28 IQUB ZKSCAN2 ATP2B3 TM2D3 RTN3 H3C7 ZNF22 ABCB8 SNAPC3 GNA11 TSHZ3 ZNF341 DNAI7 TFPI2

Column: Supplementary_materials.pdf-12-HSPA1A
Genes (52): WTAP EEF1A2 PHLDB1 NRG4 IFT57 EMC6 NKAP TMPRSS4 ATP5ME WDR19 HSPA8 PIGP RPS28 G6PD ALG8 SINHCAF PIGO BCHE ANAPC13 ZNF556 UBB ZNF24 PAX8 MECR ZNF587 ARAP3 EIF2B4 ZFAND5 PPID ZNF626 RET CCKBR POLD2 GPKOW SPATA17 COL4A6 PORCN PPCDC STT3B MKS1 DPY30 PER3 ASMTL AKAP17A NOL4 ZNF684 CDH19 GNG12 IKBKG ASTN2 POLH ATP5PF

Column: Supplementary_materials.pdf-13-ZNF256_transcript_variant_2
Genes (49): C7orf25 EP400 IL16 LAMA4 PNLIP STAG2 ZNF550 ZNF232 ZNF44 ACBD7 CHRNA3 QNG1 ZNF764 ZNF3 FOXN3 BMP7 ZNF561 HSBP1 ZFYVE9 PSMD2 ABAT CDK2AP2 ZNF607 TRIAP1 TMPRSS6 TRAM1L1 DUS3L PPIP5K2 PIGN INVS NINJ1 FEZF2 ADORA2A ZNF566 MZF1 CTSD CHRM1 ZNF25 SEC23B STK32B SERBP1 YY1 ARIH2 NSFL1C ZNF343 UFL1 FIBCD1 BIRC5 CHST4

Column: Supplementary_materials.pdf-14-MYCBPAP
Genes (49): ANK1 RAB8B NPR3 CCDC146 SETBP1 ERCC5 PTPN18 RABGAP1L SKIL PTPN22 ZNF343 KMT2E NET1 VANGL1 ZNF546 TFB1M EIF5B KIF3A DOCK5 OLFML2A VPS50 HSPBAP1 ZNF677 GPN3 ZNF550 ZNF433 ZCCHC7 IFI30 SCNN1G CRISPLD2 NLGN3 ZNF398 IFT70A TMEM135 ZNF384 IYD SPART ZFAND4 ZDHHC17 MFAP3 SCHIP1 AQP4 ZNF354A ATP6V1D GUCY1B1 GTPBP2 SPRY2 TONSL AMBP

Column: Supplementary_materials.pdf-15-XRCC2
Genes (50): NR1D2 ATM ZNF415 RPTOR CLIP1 YTHDC1 H3C7 SRPK2 ZNF658 LIG3 ZNF273 DYNC2I2 EGFLAM ZNF488 PTPN2 KCNN2 PIGZ ZNF74 ZNF544 SEC31A SERAC1 H3C1 ADRB2 GALNT1 EYA4 SLFN11 GOLGA4 CHTF18 ATP10D FAAH2 PKN3 ZNF200 CDYL2 LOXHD1 ATOH1 ZNF169 PSG1 THADA PTPRB MYLK2 GALNT10 PTCH1 ZER1 VIRMA SPG11 ZNF79 MRTFB PRDM15 CYP3A4 EPC1

Column: Supplementary_materials.pdf-16-KDM4B
Genes (52): MYLK4 MDH1 HLX ZNF672 MCMDC2 DEPDC5 ODAD4 NTN5 DNAI7 SLC26A11 CLCA2 FIGNL1 SYT1 BCOR LZTS2 HOXA2 SLC10A2 RTN4 ZNF134 PHC3 ZNF260 E2F8 NEK8 XPA LIPF PUDP RPAP3 LIMD1 TRIM35 NCOA5 CLOCK LAP3 CACNA2D4 LOXL3 DOHH ABITRAM TMPRSS4 SLC39A3 CFAP263 MAGED1 WNK1 FANCD2 RSBN1L SOCS6 ZBTB24 METTL26 H3C6 ZNF77 LRP1 MYBPHL ZNF524 LVRN

Column: Supplementary_materials.pdf-17-STXBP5
Genes (52): TMEM120B ARRDC3 ZFP3 ZNF446 SERBP1 MSTO1 SOD1 AGBL4 KAZN MIP PRC1 NKAP DIDO1 DYNLT2 NMUR2 ABHD18 GTF3C2 CNIH4 ZNF611 ZNF320 ZNF133 ZNF230 PAIP2 MAGED2 UBA5 RPP14 NUP58 ZNF471 MRPL50 RIN2 ABAT ZNF44 CLEC4A ARHGEF3 ZFP2 TMEM141 LYZ MKRN2 ASIC1 SLC35A5 ZMAT4 CEP290 H1-6 P4HA2 ZNF85 ZNF701 GSKIP PSMF1 ZNF3 H3-3B CRAT KIF1B

Column: Supplementary_materials.pdf-18-KIF19
Genes (51): HOXA5 PTPRS SLC35B4 H2AC11 STARD7 HEY2 SLC16A4 ZNF177 RPS14 RRAD ERBB3 ZNF2 HEATR1 CAPN3 DNAL1 RAD51D HEYL PINX1 PPIA ARHGAP32 KHDRBS2 ZNF607 WFDC5 TBC1D7 AKR1B1 CASP6 ARMCX4 TRABD CDK5R1 NCAPD3 HNRNPA1 AIMP1 CA14 AKR1A1 PBK AKR1B10 AQP3 GALM LIMS1 PTPA ZNF101 ERLIN1 TBC1D23 GLIPR1 ZNF597 ZSCAN16 ACADM EIF2S2 MPPED1 NRG1 UCHL5

Column: Supplementary_materials.pdf-19-STAMBP
Genes (52): SQLE ZNF563 CDIP1 DHRS11 ZMPSTE24 TNXB PI16 DNAJA3 PPAN SALL2 PPIB SLCO3A1 ZBTB20 CAP1 AHCY BMP7 SCARB2 NALCN ZNF37A ABCC11 BTF3 SLC22A5 NEK11 HYDIN ABHD2 PIN1 WDR49 TGOLN2 EFHB SCARB1 GTF2A1L NUP42 E2F8 TUBGCP3 ARL6 ZSCAN20 ZDHHC5 ZFP64 MICU1 ZNF639 ZNF461 NCS1 NTNG1 DBF4B B9D2 ZNF223 FOXA1 SYTL4 PTPN23 IARS2 RALBP1 TXN2

Column: Supplementary_materials.pdf-20-C11orf73
Genes (52): ZNF577 DDX41 ZNF213 UBB MAST1 SPTB VTI1B SLC13A4 ZNF765 CYB5R4 DYNC1I2 MSC WDR47 TACO1 MAF1 DHTKD1 CAMTA2 KIF22 ZNF473 ZKSCAN5 ZNF655 ZNF426 ZNF273 ST13 MTA1 TMEM38B TTI1 SPINK2 ATP12A NXF1 ZNF10 DCAF10 ZNF555 MTMR14 ARSJ DHX37 UQCR11 LAMC1 LIMS2 TMBIM1 ZNF215 ARHGAP35 ZNF34 ZNF671 ZNF26 RET CFAP52 CDH23 MIPEP MBTPS1 LZTS2 SMAD2

Column: Supplementary_materials.pdf-21-REPIN1
Genes (52): CCDC40 SMYD3 ANKRD44 SFTPD ATM ZNF549 CTSE SLC2A6 PAPLN ZSCAN2 ZNF449 UGT2B4 HOXC4 SCPEP1 WFDC2 ZNF519 ASCC3 ZSCAN12 CDC16 FAR2 EXD1 SLC17A3 ZNF768 DPEP2 SCNN1B ZNF808 GALNT2 ZNF254 NAT1 ADAMTS18 ZCCHC7 SOX5 ABT1 BBS4 PLEKHH2 ATP6V1D ZKSCAN1 ATG4A GPR84 NRF1 ZNF169 ARHGAP26 ZNF770 ANK1 INTS6 BCL6B ZNF250 SLC7A9 CTNND1 SOCS4 XPR1 EXOC4

Column: Supplementary_materials.pdf-22-ALDOA
Genes (50): ZNF285 FBXO11 ZNF253 ZKSCAN1 ZNF155 ZNF138 PYHIN1 SNAPC3 ZIM3 UNC45B ZNF114 H1-4 DNAH14 L1TD1 ZNF75A TRPC4 ZNF112 OBSCN TBX20 ZNF484 ZNF268 GRIA3 DUS4L KANSL1L SLC24A5 STAG2 CDHR3 ZNF454 CLCA4 ZNF341 SLC5A6 ZNF846 MAPRE1 EBF3 ZNF248 OPN4 ARHGEF1 TACR3 OTOP1 ARHGAP19 SLC30A1 ANO4 MESP2 MBL2 PTPRR P4HA3 ZNF587 ZNF572 ZRSR2 RPA1

Column: Supplementary_materials.pdf-23-RASGEF1B
Genes (52): AKAP17A STT3A MRPS23 ZNF460 LRRFIP1 ZNF571 ARSI ZNF778 RBM15B MARK3 CHRNA1 PRDM5 CNGA3 ZNF264 MATN4 SEC23B THADA ZNF397 ZNF366 ZNF180 HAS3 HUS1 ZNF195 FHL3 ZNF225 DCTN5 BBS1 CDK20 JADE3 CTRB1 PSMF1 CDC7 ARL6IP5 PRICKLE1 RNF5 SCNN1D HAS2 PPIG STOML3 RPS6KA3 TIMM17B SCAP F11 ZNF98 CZIB PAX7 ZNF266 ZBTB48 GLYAT ZNF718 ZBTB49 HMMR

Column: Supplementary_materials.pdf-24-GPN3
Genes (53): CFAP53 PRDM4 IFT38 DACH1 LIPA HSPA8 ATP1B1 CHAF1B ZNF23 MBD5 CD63 BBOX1 GPCPD1 SERBP1 CNPY4 TMEFF1 RIMBP2 TIRAP E4F1 NEDD1 NRP1 TTC12 DBH ITGB2 KCNIP4 DBR1 ZNF559 PPEF1 PKM FH PIGQ ASMTL ZNF302 ZNF334 FANCM CTRC PPP2R1A ZNF511 HSF1 TRPV5 ZNF419 ZSCAN9 ZNF595 MAMDC2 ADD1 KIF2A DNAJA4 ZNF350 ZBTB16 BMP4 TSG101 NAV1 EEF1D

Column: Supplementary_materials.pdf-25-TRO
Genes (53): ZNF440 PTPRN ZNF625 NR4A2 NDUFA13 ZNF689 CHRNA6 ZBTB32 INF2 MEOX2 SNUPN DPH2 FZR1 GLE1 ZNF641 TEX35 MYH9 KANSL1L GRIK2 PSMF1 SRPK2 WT1 HSPBAP1 CYTIP TM2D3 USP6 LIG3 PSMA8 DNAJA4 VPS33A PTS ZNF596 SPAG9 STK10 PPM1M ZNF99 PGAP2 ZNF165 EIF4H SLC25A15 PCNX2 RIT2 B3GALNT2 ATP5PO PPIE KLK11 EIF4E KCNS3 CHCHD3 AIFM3 PRSS2 MYNN ZMYM3

Column: Supplementary_materials.pdf-26-KAT7
Genes (53): MYO19 SMARCAD1 PPIG MBNL1 PSD3 AP3D1 VPS33B ATP5PF ITGA9 ZNF322 ZNF43 ZNF502 RACGAP1 ZSCAN5A TUBGCP3 NTM CKM CUL2 ZNF175 ATP11B COG2 SERPINB1 DYNLRB1 IQSEC1 SLC39A6 CTCF TTLL3 ZNF680 DOCK10 AGA RIMS2 CRTC1 FBF1 QPCT ZFP69B TIMM10B ZNF567 PRDM5 ZNF92 ADAT1 TRAM2 HIF1A ZNF585A HERC4 HSD17B12 ZNF410 ZNF41 ZNF257 CHD2 SS18L1 OXCT1 MON1A GRIN2C

Column: Supplementary_materials.pdf-27-HIST2H2AC
Genes (51): CEP57L1 BAIAP2 MYH7B VGLL2 ZC3H18 DST CNN3 ZSCAN26 KAZN RNF139 ZNF774 DYNC1H1 ZFP82 ZNF331 SIN3A ZNF333 PAX3 ITGA4 CA8 NMUR2 HGF SELENOH GLYATL2 ZNF32 CLIC1 DRC11 MECOM H3C7 PLD1 DAAM2 CRISP3 KCNMA1 H1-6 TNPO2 CTRL ZNF24 TCTN3 NALCN XKR6 H1-1 ZNHIT1 CLXN RFX3 GPR52 SEPHS1 C9orf85 GPR83 PSMA6 REEP5 POLE POLR2A

Column: Supplementary_materials.pdf-28-ABCB9
Genes (50): ZNF418 ZNF543 SRPK3 TET2 ZNF266 SYN3 ZNF221 TMPRSS7 ZNF791 ZNF404 PPIAL4G H2BC17 CDY2B LRRC15 PATL1 CHAT H3C3 ZNF619 SGSM1 ZNF583 ZFP37 ZNF430 HPSE2 LITAF SLC5A8 SLC17A8 H2AC13 SLC6A7 DNAH17 ZNF816 ZNF132 KLKB1 HMMR BLOC1S1 ZNF300 NOL9 ACP3 GATC PRDM1 DET1 H2AC15 ZNF792 ABCG8 TMIE ZNF444 ZNF317 CPA3 DNHD1 CYP2U1 FLYWCH2

Column: Supplementary_materials.pdf-29-SMYD1
Genes (52): WNT10B SREK1 MYBPHL OAZ1 ERN1 SCYL2 PXDNL TRIM10 MAST1 ZFP2 TMPRSS11B PI4KA SLC36A2 LIPC ZNF396 DDR2 HIPK2 CLEC4M ZNF286A PRKX BRSK1 LRPPRC HSDL1 EXOSC10 ALPL PRSS48 GPR141 DGKK ZNF486 DNAH6 ZSCAN22 ZNF124 SLC36A3 KCNC1 LRRK2 ZNF662 NAA30 KAT5 ZNF582 UGT3A2 PRMT1 DRD3 CKM MAP4K3 ZNF621 CDC7 PKMYT1 ZNF517 GNA11 STK36 CDYL IGF1R

Column: Supplementary_materials.pdf-30-ABL2
Genes (50): LIN52 FDX1 ZNF726 ZNHIT3 RBM48 PPIL6 SMPDL3B CSF1R DNAJC25 SREK1IP1 LSM12 HES6 AKAP14 TTPAL SOX12 ABL2 SDR16C5 TCF23 TGFB3 NKX2-3 TMEM121 ZNF80 AQP12B ZNF485 ZNF660 B3GALT1 SPRR3 EMC7 GBX2 HDDC2 SHF ZFP41 SPINK9 ZNF124 IL12A GRINA RTL4 TMEM169 POLR1F RBMX2 TMEM26 ZNF784 SFTPA2 SDHB UCK2 PGLYRP1 DBP CHRFAM7A NAA30 RPL22

Column: Supplementary_materials.pdf-31-PCYT1A
Genes (52): CSK LANCL3 ADRA2B ZNF141 ENDOD1 LIPM DAW1 CHST5 TACR1 ZNF354C IQCB1 ZFP57 ZDHHC1 DHH SLC17A2 CYP2B6 GRPR UPF3A ONECUT1 SLC17A1 ZNF140 CFAP45 DFFB HARBI1 ZNF776 MYBPH HTR2C HRH1 PTPRR ZNF775 HRH2 KCNK9 FOXG1 NPY5R WDR55 ZNF285 PDZD7 ALPG DNAAF11 ZNF324B TRDMT1 ZNF837 ZNF789 ZNF260 SP8 ZNF667 UGT1A6 CHST6 ZNF669 SLC32A1 TBX4 ENOSF1

Column: Supplementary_materials.pdf-32-ZNF35
Genes (52): TLR1 ZNF107 LIN9 KCNC4 HOOK3 ZNF30 TACR3 SLC9A8 TTF2 ZNF181 BCL6 MYOF MSANTD2 CHPF ZNF574 CACNB2 CPSF2 SLAIN2 DCST1 SEMG2 LRRC15 ZFP14 WFDC6 ZNF777 MOGS TLE4 ARIH1 POMT1 GLUD1 ZNF76 EYS DPP4 SV2C ZNF12 AFG2B PTPN12 SMOX ZNF311 RBM25 SLC5A5 ZNF782 ZNF420 ZKSCAN8 IRF2BP1 ZNF792 PICALM ZNF214 SAMD15 RHBDF1 GRAMD1B ZNF615 PHF8

Column: Supplementary_materials.pdf-33-DZIP1
Genes (39): ANPEP COPG1 SLC9A5 BMP1 DGKK ADCY9 YEATS2 RAB3GAP1 KCNT2 PATJ PTPN14 NOTCH2 PMS2 TTLL4 MTREX TRHDE TUBGCP5 RAPGEF6 ERBB4 NOL8 ARHGAP6 SCYL2 ABCC3 DOCK4 ADCY2 NPR1 LMTK2 VWCE TTC28 NHLH2 GARNL3 AFF2 SART3 BICRAL TMF1 ZNF628 PTK2B DICER1 CACNA2D3
